Paper: PMC4752344
Source: Rummagene, which extracts columns of genes from supplementary tables. Genes are given as human symbols even where the study used another organism, and not in the table's order.

Column: pone.0149373.s003.docx-0-Gene_symbol
Caption: between the two sampling time points. Further details of these genes are provided in **S3 Table**  Genes commonly differentially expressed in M. longissimus dorsi of Holstein Friesian bulls following a 120-day period of dietary restriction at the end of Period 1 and during a subsequent re-alimentation and compensatory growth period of 15-days in Period 2 relative to ad libitum-fed controls(DOCX)  Click here for additional data file
Genes (171): CIDEC, CBX7, CYB5R1, TBC1D17, MLLT6, MAOB, NDRG2, ATP2B2, VDAC2, AQP4, TTC9, THBS1, PLA2R1, UQCRC2, ITGB5, YBX3, DOK4, COX7A1, STAT5B, DEPP1, CEP250, ANKRD13B, SMTNL1, NQO1, LMNB1, ACADM, IRAK1, CS, SREBF1, ITPRIP, GPR146, CARD11, HPCAL4, MYH14, SLC7A8, ZNF672, FABP3, ZMIZ1, ABR, EGR1, PLIN2, TOMM40L, IMPA2, EGLN3, LMOD3, SOCS2, AEBP1, LIN37, OTUD3, BGN, PSPH, FDFT1, IFT122, DHRS3, PMEPA1, JUNB, JADE2, MTARC2, MYO10, FRMD4A, ANTKMT, TRIM44, CLIC4, CBR4, ABCC8, GRB10, CASTOR2, SLC25A12, NSUN4, NREP, SERINC5, ACSM1, WDR62, NPNT, CHD3, DARS2, MYF5, ARID5B, DBI, MAOA, VOPP1, KLHL22, CALCOCO1, GALNT17, TM2D1, PGPEP1L, ADAMTS9, TPPP2, PARM1, GOT1, ARRDC2, SLC7A4, SEPTIN5, PPA1, PNPLA2, GRK4, TMEM182, KDM5C, IFT140, MED12, UBC, MSMO1, PCDH12, SIPA1L2, ABCA1, DDX25, CCDC43, TMEM120A, MTCL1, SZT2, POLD4, CCDC86, DDO, YPEL3, RAD1, CHCHD3, NIPSNAP2, OSBP2, HMGCR, SLC7A1, TNS1, RFXANK, SELENOT, AMPD2, EXTL1, PNPO, CPT1B, PIK3IP1, G6PD, ATP5F1B, KCP, LTBP2, ADCY6, COL15A1, ATP5F1C, ME3, RPL3, LAMA3, PRKAG3, STAT5A, SORL1, HECTD4, PGK1, HACD1, GAB2, KCNMB1, CCDC3, SPSB3, COX6B1, TEAD4, MYLIP, RASA4, ACAD10, ACLY, PXMP2, SLC2A4RG, ZNF274, IARS1, DUSP26, FGFR4, KLF15, MTHFR, SLC60A1, PDHB, PCBD1, AGRN, ANGPT1, ETS2, NME3, CYB5R4, TMEM51
